Paper: PMC9868780
Source: Rummagene, which extracts columns of genes from supplementary tables. Genes are given as human symbols even where the study used another organism, and not in the table's order.

Column: JAVAR-9-743.nxml--Gene
Caption: jejunum, and 18s (as a reference gene) was performed using the primers shown in **Table 2**  Primers sequences used in qRT-PCRACCFASIGF-IGHRMSTNCCK18s
Genes (5): IGF1 MSTN CCK FAS GHR
